Paper: PMC8478223 (part 1 of 2)
Source: Rummagene, which extracts columns of genes from supplementary tables. Genes are given as human symbols even where the study used another organism, and not in the table's order.

Column: pcbi.1009411.s018.xlsx-S6_Table-S6_Table_Epitopes_predicted_from_anti-PD1_samples_Hugo_et_al_2016_1
Caption: cohorts of melanoma patient samples prior to treatment with anti-CTLA4 [4] or anti-PD1 [30] (**S6**)  Epitopes predicted from anti-PD1 samples (Hugo et al, 2016 [30]).(XLSX)  Click here for additional data file
Genes (417): ACAP3, ACIN1, ACO2, ACP3, ADAR, ADGRB1, ADGRF4, ADGRG7, ADGRL4, AEBP1, AGRN, ANKDD1A, ANKS1A, AP5Z1, APOD, APOL3, ARF1, ARFGAP1, ARPC2, ARRB2, ARSF, ART3, ASTN2, ATP1A1, ATP2A2, ATP2B4, ATP2C1, ATP6V0D2, ATRX, B2M, BCAN, BCAR3, BIN1, BRD2, BTN2A1, BTN2A2, C11orf58, C1QB, C1QTNF1, C1QTNF12, C1orf94, CALR, CAMK1G, CAMKK2, CAP1, CAPN2, CAPN3, CBS, CCDC144A, CCDC59, CCN1, CCN3, CCNF, CCNP, CD99, CDADC1, CDC42BPA, CDC42SE1, CDK10, CEMIP, CERS3, CHIT1, CHRNA9, CIITA, CLASRP, CLCC1, CLEC2D, CLN8, CLTA, CNIH3, CNST, COASY, COL11A2, COL16A1, COL19A1, COL3A1, COLGALT2, COQ4, COX14, CRELD1, CRIP2, CSDE1, CSF2RA, CTNNB1, CTSK, DAAM2, DAP3, DCAF6, DDX3Y, DEGS1, DERA, DGKZ, DHH, DHRSX, DHX30, DNAH2, DNAI3, DNAJC3, DPH2, DYNC2I1, DYNLRB1, E2F4, ECM1, EDN3, EEF1B2, EMC1, ERC1, ESPL1, EXOSC10, EXTL1, FAM133B, FAM135B, FAM178B, FAM3B, FAM50A, FAM81B, FBXO44, FDPS, FKBP2, FMNL2, FN1, FNTB, FREM2, FRG1, FRMD6, FXYD3, FXYD5, GAL3ST1, GANC, GAPDH, GBP4, GFRA3, GGA1, GLTPD2, GMPR2, GNAS, GNB2, GNL3, GNPTG, GON4L, GPAT2, GPR137B, GRIK3, GSTM4, GUK1, H3-3A, HADHA, HECTD3, HGS, HLA-A, HMCN1, HMGCR, HMGN4, HPCAL1, IFI35, IGF2BP2, IGFN1, IGSF8, IL15RA, IL17RC, IL36B, INSYN2A, IPO7, ITGA7, ITGB1BP1, ITIH6, ITM2B, ITPR1, ITPR3, JAK1, KCNJ13, KCNN4, KCNS3, KLHDC3, KLHL21, KMT2E, KMT5A, KRT14, KRT16, KRT6A, KRT6B, KRT6C, KRT79, LAMP1, LAPTM4A, LAT2, LILRB4, LMO4, LSR, LYPLA2, MACO1, MAN1B1, MAP7D1, MAPDA, MARCHF9, MCF2L, MCRIP2, MED25, MEF2A, MEGF6, METRN, MGAM, MIER1, MINDY1, MINK1, MITF, MKLN1, MOV10, MPND, MRPL24, MSI2, MTX1, MYT1, NASP, NCCRP1, NCF1, NCSTN, NDOR1, NDUFV2, NEDD9, NFKB2, NFKBIB, NGLY1, NID1, NOC4L, NOS1, NOXA1, NPAS2, NR1H3, NRDC, NUBP1, NUDC, NUDT14, NUP188, OCA2, OSBPL1A, OTUB1, PAEP, PAFAH1B1, PARD3, PARP1, PARP8, PBXIP1, PDE3A, PDE3B, PDHA1, PEX10, PEX14, PGLYRP4, PHC2, PHGDH, PHTF2, PI4KB, PIGT, PIK3CD, PIM3, PKN1, PLA1A, PLD3, PLEKHA4, PLEKHG2, PLEKHG4, PLEKHM2, PLK3, PLS3, PMEL, PNLDC1, POLB, POLR2A, POM121, PPARD, PPIA, PPIL2, PPM1G, PPP2R5D, PRMT1, PRR4, PRR7, PSMD4, PSME1, PTMS, PTPN23, PTPN6, PTPRU, PUM2, PUSL1, PYROXD1, QRICH1, RAB13, RAB3GAP2, RAB5A, RABGGTB, RABL6, RAC1, RAD23A, RALY, RASA3, RASAL1, RASGRF1, RAVER1, RBM10, RBM42, RDH8, REL, RFWD3, RGS10, RHOJ, RHOT2, RMC1, RNF17, RNF31, RNF4, RNF5, RPL13A, RPL27A, RPLP2, RPS15A, RPS24, RPS6KA4, RUVBL2, RXRG, S100A16, SCAF1, SCCPDH, SDC3, SELENOI, SERGEF, SF3A2, SFI1, SGK3, SH3BGRL, SH3GLB1, SHROOM2, SKI, SLAMF7, SLC25A33, SLC25A4, SLC44A3, SLC7A4, SMAP2, SMG7, SMPD2, SMYD2, SMYD5, SNX17, SORBS1, SPATS2, SPCS1, SPINK5, SRP9, SRRM1, SRRT, SSR2, ST14, ST3GAL6, ST7, ST8SIA5, STK11IP, STRN, SUCLG1, SUPT5H, SURF2, SYN3, TAFA3, TAMALIN, TANK, TCF12, TCN1, TECR, TGM3, THAP3, THBS3, TIMM21, TLE4, TMEM156, TMEM230, TNFRSF12A, TNFRSF19, TOR1AIP1, TPK1, TPR, TPRG1, TRIM28, TRPM1, TTC7B, TUBA3C, TUBG1, TUBG2, UBE2I, UBE2K, UBE3B, UCHL5, UHRF2, ULK1, USP16, USP19, USP20, USP35, USP48, UTP11, UXS1, VCX3B, VLDLR, VPS16, VPS25, VXN, WARS1, WDR43, WDR47, WDR90, WFDC5, WLS, XAGE3, YAP1, YBX1, YIPF1, ZBTB48

Column: pcbi.1009411.s018.xlsx-S6_Table-Unnamed_8
Genes (418): ACAP3, ACIN1, ACO2, ACP3, ADAR, ADGRB1, ADGRF4, ADGRG7, ADGRL4, AEBP1, AGRN, ANKDD1A, ANKS1A, AP5Z1, APOD, APOL3, ARF1, ARFGAP1, ARPC2, ARRB2, ARSF, ART3, ASTN2, ATP1A1, ATP2A2, ATP2B4, ATP2C1, ATP6V0D2, ATRX, B2M, BCAN, BCAR3, BIN1, BRD2, BTN2A1, BTN2A2, C11orf58, C1QB, C1QTNF1, C1QTNF12, C1orf94, CALR, CAMK1G, CAMKK2, CAP1, CAPN2, CAPN3, CBS, CCDC144A, CCDC59, CCN1, CCN3, CCNF, CCNP, CD99, CDADC1, CDC42BPA, CDC42SE1, CDK10, CEMIP, CERS3, CHIT1, CHRNA9, CIITA, CLASRP, CLCC1, CLEC2D, CLN8, CLTA, CNIH3, CNST, COASY, COL11A2, COL16A1, COL19A1, COL3A1, COLGALT2, COQ4, COX14, CRELD1, CRIP2, CSDE1, CSF2RA, CTNNB1, CTSK, DAAM2, DAP3, DCAF6, DDX3Y, DEGS1, DERA, DGKZ, DHH, DHRSX, DHX30, DNAH2, DNAI3, DNAJC3, DPH2, DYNC2I1, DYNLRB1, E2F4, ECM1, EDN3, EEF1B2, EMC1, ERC1, ESPL1, EXOSC10, EXTL1, FAM133B, FAM135B, FAM178B, FAM3B, FAM50A, FAM81B, FBXO44, FDPS, FKBP2, FMNL2, FN1, FNTB, FREM2, FRG1, FRMD6, FXYD3, FXYD5, GAL3ST1, GANC, GAPDH, GBP4, GFRA3, GGA1, GLTPD2, GMPR2, GNAS, GNB2, GNL3, GNPTG, GON4L, GPAT2, GPR137B, GRIK3, GSTM4, GUK1, H3-3A, HADHA, HECTD3, HGS, HLA-A, HMCN1, HMGCR, HMGN4, HPCAL1, IFI35, IGF2BP2, IGFN1, IGSF8, IL15RA, IL17RC, IL36B, INSYN2A, IPO7, ITGA7, ITGB1BP1, ITIH6, ITM2B, ITPR1, ITPR3, JAK1, KCNJ13, KCNN4, KCNS3, KLHDC3, KLHL21, KMT2E, KMT5A, KRT14, KRT16, KRT6A, KRT6B, KRT6C, KRT79, LAMP1, LAPTM4A, LAT2, LILRB4, LMO4, LSR, LYPLA2, MACO1, MAN1B1, MAP7D1, MAPDA, MARCHF9, MCF2L, MCRIP2, MED25, MEF2A, MEGF6, METRN, MGAM, MIER1, MINDY1, MINK1, MITF, MKLN1, MOV10, MPND, MRPL24, MSI2, MTX1, MYT1, NASP, NBL1, NCCRP1, NCF1, NCSTN, NDOR1, NDUFV2, NEDD9, NFKB2, NFKBIB, NGLY1, NID1, NOC4L, NOS1, NOXA1, NPAS2, NR1H3, NRDC, NUBP1, NUDC, NUDT14, NUP188, OCA2, OSBPL1A, OTUB1, PAEP, PAFAH1B1, PARD3, PARP1, PARP8, PBXIP1, PDE3A, PDE3B, PDHA1, PEX10, PEX14, PGLYRP4, PHC2, PHGDH, PHTF2, PI4KB, PIGT, PIK3CD, PIM3, PKN1, PLA1A, PLD3, PLEKHA4, PLEKHG2, PLEKHG4, PLEKHM2, PLK3, PLS3, PMEL, PNLDC1, POLB, POLR2A, POM121, PPARD, PPIA, PPIL2, PPM1G, PPP2R5D, PRMT1, PRR4, PRR7, PSMD4, PSME1, PTMS, PTPN23, PTPN6, PTPRU, PUM2, PUSL1, PYROXD1, QRICH1, RAB13, RAB3GAP2, RAB5A, RABGGTB, RABL6, RAC1, RAD23A, RALY, RASA3, RASAL1, RASGRF1, RAVER1, RBM10, RBM42, RDH8, REL, RFWD3, RGS10, RHOJ, RHOT2, RMC1, RNF17, RNF31, RNF4, RNF5, RPL13A, RPL27A, RPLP2, RPS15A, RPS24, RPS6KA4, RUVBL2, RXRG, S100A16, SCAF1, SCCPDH, SDC3, SELENOI, SERGEF, SF3A2, SFI1, SGK3, SH3BGRL, SH3GLB1, SHROOM2, SKI, SLAMF7, SLC25A33, SLC25A4, SLC44A3, SLC7A4, SMAP2, SMG7, SMPD2, SMYD2, SMYD5, SNX17, SORBS1, SPATS2, SPCS1, SPINK5, SRP9, SRRM1, SRRT, SSR2, ST14, ST3GAL6, ST7, ST8SIA5, STK11IP, STRN, SUCLG1, SUPT5H, SURF2, SYN3, TAFA3, TAMALIN, TANK, TCF12, TCN1, TECR, TGM3, THAP3, THBS3, TIMM21, TLE4, TMEM156, TMEM230, TNFRSF12A, TNFRSF19, TOR1AIP1, TPK1, TPR, TPRG1, TRIM28, TRPM1, TTC7B, TUBA3C, TUBG1, TUBG2, UBE2I, UBE2K, UBE3B, UCHL5, UHRF2, ULK1, USP16, USP19, USP20, USP35, USP48, UTP11, UXS1, VCX3B, VLDLR, VPS16, VPS25, VXN, WARS1, WDR43, WDR47, WDR90, WFDC5, WLS, XAGE3, YAP1, YBX1, YIPF1, ZBTB48

Column: pcbi.1009411.s016.xlsx-S4_Table-S4_Table_Epitopes_predicted_from_breast_cancer_cell_lines_Rozanov_et_al_2018_1; pcbi.1009411.s016.xlsx-S4_Table-Unnamed_9
Caption: or splicing-affected self-epitopes. Neoskipping events produced the largest number of neoepitopes (Fig 3B and **S4 Table**)  Epitopes predicted from breast cancer cell lines (Rozanov et al, 2018 [23]).(XLSX)  Click here for additional data file
Genes (1095): AAAS, AARSD1, ABCC1, ABCC3, ABCC4, ABCF1, ABHD12, ABHD18, ABI3BP, ACCS, ACO2, ACP4, ACSL1, ACSS1, ACSS3, ACTG2, ADCK2, ADCY6, ADGRA2, ADGRB1, ADRM1, ADSL, AGAP1, AGAP2, AGRN, AGTRAP, AHCY, AHCYL1, AIP, AKAP11, AKAP8L, AKNA, AKR1B10, AKT1, ALDH3B2, ALDOA, ALG1, ALG3, ALG5, AMMECR1L, ANAPC16, ANK3, ANKDD1A, ANKRD11, ANKRD13C, ANKRD13D, ANKRD36, ANKRD52, ANKS6, ANO8, ANP32A, ANXA5, ANXA9, AP2M1, AP3D1, AP4B1, AP5Z1, APH1A, APLP2, APOO, APP, APPL2, ARCN1, ARF1, ARFGEF2, ARHGAP1, ARHGAP36, ARHGAP39, ARHGAP40, ARHGEF1, ARHGEF10, ARHGEF11, ARHGEF12, ARID1B, ARL13B, ARL8A, ARL9, ARMC8, ARNT, ARPC1A, ARPC1B, ARPC2, ARRDC1, ASIC1, ASPH, ASXL1, ATAT1, ATF4, ATIC, ATP2A2, ATP2C1, ATP5F1C, ATP5F1D, ATP5MC2, ATP6V1B2, ATP6V1G1, ATP8B1, ATP8B2, ATRIP, ATXN2L, AUP1, AUTS2, AXL, AZGP1, B4GALNT4, B4GALT1, BACC1, BACE1, BBC3, BCAR1, BCAS1, BCAS2, BIN1, BLTP2, BMAL2, BOK, BRAT1, BRD1, BRD2, BRD7, BRF1, BRK1, BST2, BZW2, C11orf58, C12orf75, C8orf58, CA12, CADM1, CALB2, CALD1, CALR, CALU, CAMK1, CAMK2G, CAMLG, CAMSAP2, CAMSAP3, CAP1, CAPN1, CARD19, CARM1, CASK, CBFB, CBS, CBY1, CC2D1A, CCDC9, CCM2, CCN1, CCNE1, CCNI, CCT6A, CCT7, CD276, CD44, CD47, CD70, CD99, CDC16, CDC25B, CDC42BPG, CDCA8, CDK10, CDS1, CDS2, CEACAM6, CENPE, CENPI, CENPK, CENPS, CENPS-CORT, CENPX, CEP164, CEP170B, CERS2, CERS4, CES4A, CHCHD2, CHD3, CHFR, CHMP1A, CHMP4A, CHTF18, CIC, CLASP2, CLINT1, CLIP2, CLK3, CLN6, CLSTN3, CMSS1, CNTNAP3, CNTROB, COASY, COL12A1, COL17A1, COL19A1, COL6A2, COL9A3, COMMD10, COMMD9, COP1, COPA, COPS5, COPS6, COPS8, COQ4, CORO1B, CORO1C, COX5A, COX6B1, COX6C, CPVL, CREB3L4, CRELD1, CRIM1, CRTAP, CRTC1, CRYL1, CSDE1, CSPP1, CSTB, CTBP2, CTDNEP1, CTDSP2, CTIF, CTSL, CTSZ, CTTN, CUL7, CYB561, CYC1, CYP2W1, DAB2, DAGLA, DAP3, DARS2, DCAF8, DCLRE1B, DDHD2, DDX59, DDX6, DDX60, DENND2D, DENND4B, DENND6A, DERL1, DGCR6, DGKD, DGKZ, DHRS2, DHTKD1, DHX30, DLG3, DMPK, DNAAF5, DNAJC10, DNAJC16, DNAJC4, DNAJC8, DNM2, DPH2, DPM1, DPY30, DRAM1, DRC12, DYNLL1, DYNLL2, DYNLRB1, DZIP1, E2F4, EBF3, EDEM2, EEF1A2, EEF1AKMT1, EEF1G, EEIG1, EFEMP1, EFHD2, EGFL7, EHMT1, EIF2B4, EIF2S2, EIF2S3, EIF3I, EIF4A1, EIF4G1, EIF6, ELAPOR1, ELAVL1, ELF4, ELMO3, ELOVL5, ELP4, EMSY, ENAH, ENO1, ENOPH1, ENTPD2, ENTPD6, EPHA5, EPHB4, EPS15L1, ERAP1, ERBB2, ERCC1, ERCC2, ERI1, ERI3, ERLIN1, ERMP1, ESR1, ESYT1, ETHE1, EVI5L, EWSR1, EXT1, EZH2, FAAH, FADS3, FAF2, FAM120A, FAM120B, FAM131C, FAM168B, FAM177A1, FAM50A, FANCE, FANCG, FANCL, FASTK, FBLIM1, FBRSL1, FBXO17, FBXO6, FCGRT, FDPS, FECH, FGFR3, FGFR4, FGFRL1, FKBP1A, FLAD1, FLII, FLNA, FLOT1, FN1, FNBP1, FNDC1, FOXP4, FOXRED2, FPGS, FUBP3, FXYD3, FXYD5, GAA, GAL, GALK1, GANAB, GART, GAS6, GATAD2A, GBF1, GCC2, GCN1, GFM1, GFUS, GINS1, GLMP, GLRX3, GLS2, GLTPD2, GMPPA, GMPR2, GNAS, GNB2, GNL3, GOLGA3, GPR137, GPR176, GPSM2, GRB7, GREB1, GRIN1, GRIN2D, GRIPAP1, GRK2, GRK6, GSK3B, GSS, GSTM4, GSTP1, GTF3C1, GTPBP4, GUSB, HACL2, HDAC1, HDAC10, HDAC6, HEATR3, HERC5, HERPUD2, HGSNAT, HHEX, HID1, HIF1A, HINFP, HIRA, HLA-A, HLA-B, HM13, HMG20B, HNRNPA2B1, HNRNPA3, HNRNPL, HORMAD1, HSD3B7, HSP90AB1, HSP90B1, HSPA9, IDH3B, IDH3G, IDO1, IFI27L1, IFI35, IFI44, IFIH1, IFRD2, IK, IL11RA, IL17RA, IL17RC, ILF3, INF2, INPP5A, INPP5J, INPPL1, IPO13, IPO4, IPO5, ISCU, ISOC2, ISYNA1, ITGB4, ITGB5, ITPK1, ITPKA, ITPR3, JAG2, JMJD6, JMJD8, KAT8, KATNIP, KCTD20, KCTD3, KDM1B, KDM6B, KHDC4, KIAA0232, KIF23, KIFC2, KLF4, KLHDC3, KLHL12, KRT8, KRT80, KRT81, KRT86, KRTCAP2, KRTCAP3, KTN1, L3MBTL4, LAD1, LAMB3, LAMP1, LENG8, LGALS1, LHPP, LITAF, LLGL1, LLGL2, LNX2, LOXL2, LPIN3, LRCH4, LRIG1, LRP1, LRP11, LRP3, LRP5, LRPPRC, LRRC31, LRRC42, LRRC45, LRRC58, LSM14B, LSS, LTAP1, LTBP1, LTBR, LYPLA2, MAD1L1, MAL2, MAMDC4, MAN1B1, MANEAL, MAP4, MAP4K2, MAP4K4, MAP7D1, MAPK8IP1, MAPK8IP3, MAPKAP1, MAPKAPK5, MARK4, MARS1, MB, MBTPS1, MCF2L, MCMBP, MCRIP2, MDK, MED12, MED13L, MED14, MED20, MED25, MEGF6, MEGF8, MEIS3, MELK, MEPCE, METRN, METTL27, METTL5, MGAT4B, MGAT5B, MGST1, MICAL2, MICALL1, MINK1, MIS18A, MISP, MKS1, MLH1, MLLT1, MLST8, MMAB, MME, MND1, MNMIP1, MPND, MPV17, MRC2, MRGBP, MROH1, MRPL14, MRPL15, MRPL37, MRPL43, MRPL47, MRPL55, MRPS15, MRPS6, MSI1, MSI2, MSN, MTA1, MTCH2, MTHFD1, MTR, MUC2, MUC5B, MX1, MYBL2, MYCBP2, MYEF2, MYG1, MYH9, MYO1B, MYO5B, MYOF, N4BP3, NAA38, NACC1, NADK, NANS, NAXE, NBEAL2, NBR1, NCOR2, NCSTN, NDOR1, NDRG3, NDRG4, NDST1, NDUFA6, NDUFA8, NDUFAF2, NDUFB5, NDUFV3, NEDD4, NEK3, NEK7, NELFCD, NFATC2IP, NFATC3, NFE2L1, NFIA, NFIB, NFKB1, NHERF1, NLGN2, NME1, NME1-NME2, NMRAL1, NOLC1, NOTCH3, NOXA1, NPDC1, NPHP4, NPNT, NRG1, NT5DC2, NUCB2, NUDC, NUDT16L1, NUDT3, NUP188, NUP214, NUP42, NUP58, NUP88, NUS1, OCRL, ODF2, OFD1, ORC1, OSBP2, OSBPL6, OSER1, OSTC, OSTF1, P2RX4, P4HB, PAAF1, PABPC1, PACS1, PACSIN2, PAICS, PARVB, PATL1, PCBP2, PCBP3, PCBP4, PCGF3, PCGF5, PCIF1, PCK2, PCNT, PCNX2, PCNX3, PDCD6, PDCD6IP, PDIA3, PDS5B, PDZD8, PEA15, PEPD, PFAS, PFDN6, PFKM, PFKP, PFN1, PGAP3, PGLYRP2, PHB2, PHF14, PHGDH, PHKA2, PICK1, PIEZO1, PIGF, PIGP, PIGQ, PIGT, PIM1, PIM3, PIP4K2A, PIR, PITHD1, PKN1, PKP4, PLCG1, PLEKHA6, PLEKHG2, PLEKHG4B, PLGRKT, PLOD1, PLXNA3, PNKD, POC1A, POLD1, POLR2A, POLR2D, POLR2H, POMGNT1, POMT2, POP5, POR, PPARD, PPIA, PPIL2, PPP1CB, PPP2R5B, PPP2R5D, PPP4R1, PPP6R3, PPRC1, PRDX5, PRELID3A, PREX1, PRKRA, PRMT1, PRMT7, PRPF18, PRPF6, PRRC2C, PRSS12, PSAP, PSMB2, PSMB4, PSMC4, PSMD3, PSMD4, PSME2, PTBP3, PTK2, PTK7, PTMA, PTMS, PTP4A2, PTPN1, PTPN13, PTPN23, PTPRN2, PTPRQ, PWWP3A, PXDN, QSOX1, RAB11FIP3, RAB18, RAB22A, RAB25, RAB40C, RABEPK, RACGAP1, RAI1, RALY, RANGAP1, RASEF, RASSF7, RBFOX2, RBM10, RBM42, RBMS2, RBPJ, RBX1, RC3H2, RCC2, RDH11, RERE, RET, RFC5, RFWD3, RHBDF1, RHOA, RHOD, RHPN1, RIGI, RIPOR1, RNF114, RNF145, RNF167, RNF175, RNF181, RNF224, RNF31, RNF34, RNF4, RNF40, RNF5, RNPEPL1, RPL10A, RPL11, RPL13A, RPL18A, RPL23, RPL26, RPL28, RPL3, RPL36A, RPL5, RPLP2, RPN1, RPRD1A, RPS11, RPS12, RPS16, RPS21, RPS24, RPS28, RPS3A, RPS5, RPS6KB1, RPS9, RPTOR, RRM2, RTN4, RUSC1, RUSF1, RUVBL1, RUVBL2, S100A14, S100A2, SAC3D1, SAFB, SARS1, SBNO1, SCAF1, SCAMP3, SCARA3, SCARB1, SCD, SCRIB, SCUBE2, SDHC, SEC11A, SEL1L, SELENBP1, SEMA3C, SEMA3F, SEMA4B, SENP1, SEPTIN3, SESN2, SETMAR, SEZ6L2, SF3B6, SFI1, SFT2D2, SGCG, SGSM3, SH2B1, SH3GLB2, SH3KBP1, SHANK3, SHOC2, SIL1, SIN3B, SIRT6, SLC12A9, SLC16A14, SLC16A5, SLC25A1, SLC25A15, SLC25A38, SLC33A2, SLC34A3, SLC35H1, SLC37A3, SLC39A13, SLC39A14, SLC41A1, SLC43A2, SLC44A2, SLC49A3, SLC4A2, SLC5A6, SLC75A1, SLC7A5, SLC9D1, SLX9, SMARCB1, SMARCC1, SMC5, SMG5, SMPDL3A, SMU1, SNF8, SNRPC, SNRPD3, SNX17, SNX21, SNX9, SORL1, SPAG1, SPAG9, SPDYC, SPECC1, SPINDOC, SPINK8, SPINT1, SPINT2, SPNS2, SPRED2, SPRING1, SPTAN1, SRC, SRCAP, SRD5A3, SREBF2, SRM, SRP54, SRP9, SSBP4, SSH3, SSR1, SSX2IP, ST14, ST3GAL1, ST3GAL4, STAG1, STARD10, STIP1, STK39, STOML2, STRBP, STRIP1, STX2, SULF2, SUN2, SUPT4H1, SUPT5H, SURF1, SURF2, SUSD1, SYCP2, SYNE4, SZT2, TAF4B, TAF6, TAF9B, TAGLN2, TAP2, TARBP1, TARS2, TAX1BP1, TAX1BP3, TBC1D10B, TBCD, TBX2, TCEA2, TCEA3, TCFL5, TCOF1, TCTN3, TECR, TELO2, TEX10, TFAP2A, TFDP1, TFF3, TGIF2-RAB5IF, THBS1, THOC2, THOC6, TIMM50, TIMP1, TINAGL1, TJP3, TLK2, TM9SF4, TMED3, TMEM138, TMEM141, TMEM14C, TMEM175, TMEM179B, TMEM209, TMEM218, TMEM259, TMEM268, TMEM38B, TMEM45A, TMEM52, TMEM59, TMEM63B, TMEM8B, TMEM94, TNC, TNFRSF12A, TNFRSF19, TNRC18, TOM1L2, TPD52L2, TPM1, TPRA1, TRAF4, TRAF7, TRAPPC9, TRERF1, TRIM27, TRIM37, TRIP10, TRMT2B, TSC22D4, TSPAN1, TSPAN15, TSPAN17, TSPAN33, TSR2, TTC13, TTL, TUBB4B, TUBD1, TUBG2, TUBGCP2, TXNDC5, TYSND1, U2AF1, UBA1, UBA2, UBA6, UBE2C, UBE2I, UBE2Q1, UBE2R2, UBE3A, UBE3B, UBE4B, UBL7, UCHL1, ULK1, UPK1A, UQCRH, URB2, UROS, USP13, USP18, USP20, USP21, USP35, USP48, USP8, VAMP8, VAV1, VEGFB, VIM, VPS16, VPS37D, VPS52, VRK1, WAPL, WARS1, WASHC2A, WASHC2C, WBP1, WDR1, WDR54, WDR55, WDR62, WDR74, WNK2, WWP1, XG, XPO1, XRCC6, XYLT2, YARS1, YES1, YIPF3, YTHDF2, YWHAE, ZBTB44, ZBTB48, ZC3H15, ZC3H18, ZDHHC16, ZDHHC18, ZFAND3, ZIC2, ZKSCAN5, ZMIZ2, ZMYND11, ZMYND8, ZNF217, ZNF611, ZNF618, ZNF620, ZNF664, ZNF814, ZNG1A, ZNRF1

Column: pcbi.1009411.s019.xlsx-S7_Table-S7_Table_Epitopes_predicted_in_the_samples_from_the_anti-CTLA4_cohort_Epitopes_predicted_from_anti-CTLA4_samples_Van_Allen_et_al_2015_1
Caption: melanoma patient samples prior to treatment with anti-CTLA4 [4] or anti-PD1 [30] (S6 and **S7**)  Epitopes predicted in the samples from the anti-CTLA4 cohort.Epitopes predicted from anti-CTLA4 samples (Van Allen et al, 2015 [4]).(XLSX)  Click here for additional data file
Genes (709): ABAT, ABCB1, ABCC3, ABCD3, ABCF1, ABHD18, ACAD8, ACADS, ACAP1, ACAP3, ACP4, ACSL5, ADAM15, ADAMTSL2, ADAMTSL4, AGK, AGL, AGO1, AGRN, AK2, ALDH4A1, ALDH7A1, ALDOA, ALG6, AMPD2, AMY2B, ANKRD13C, ANKRD30B, ANKRD36C, ANKS1B, AP2A2, AP4E1, ARHGAP25, ARHGAP29, ARHGAP45, ARHGEF11, ARHGEF2, ARHGEF40, ARHGEF7, ARID1A, ARMC9, ARNT, ATAD3B, ATP13A2, ATP1A1, ATP2A2, ATP2C1, ATP5F1C, ATP6AP2, ATP7B, ATP8B2, ATP9B, ATXN7, B3GLCT, BAIAP3, BBS9, BCAN, BCAP29, BCKDK, BCLAF3, BLM, BLTP3A, BNIP2, BSDC1, BTBD19, BTN2A2, BUD23, C1QC, C1orf54, CACNA1D, CALM3, CAMKMT, CANX, CAPN1, CAPN3, CAPZB, CASP2, CAST, CATSPERT, CC2D1A, CCDC144A, CCDC33, CCDC88B, CCDC9, CCN1, CCN3, CCNF, CCT5, CD33, CD58, CD83, CD84, CDC25B, CDC45, CDC73, CDH23, CDK10, CDK11A, CEP192, CERS2, CETP, CFAP20DC, CFAP61, CHFR, CHTOP, CIC, CLASRP, CLCC1, CLCN6, CLCNKB, CLEC12A, CLSTN1, CNTNAP5, COBLL1, COL11A1, COL15A1, COL16A1, COL18A1, COL19A1, COL1A2, COL20A1, COL22A1, COL24A1, COL3A1, COL4A2, COL6A1, COL9A1, COL9A3, COLEC11, COP1, COPA, CPEB3, CPLANE1, CRACR2A, CREB3, CREB3L4, CRELD1, CRELD2, CRIP2, CROCC, CRTC2, CRYBG1, CRYZ, CSDE1, CSF2RA, CSGALNACT1, CTNS, CTSW, CYB5A, CYP27A1, CYP4B1, DAP3, DBT, DDI2, DDOST, DDX19A, DDX3Y, DENND4B, DGCR6, DGKZ, DHDDS, DIAPH1, DIP2A, DIS3L2, DLG1, DLST, DNAH14, DNAI3, DNAI4, DNAJC3, DNAJC5, DNAJC8, DNMT3B, DOK7, DPP10, DPYD, DPYSL4, DRD4, DRG2, DUOX1, DVL1, DYNC1H1, DYNC2H1, DYRK4, ECD, ECE1, EEIG2, EFCAB14, EHMT1, EIF2AK4, ELN, ENO1, ENPP2, EP300, EPAS1, EPB41, EPS15, EPS8L1, ERAP1, ERBIN, ERGIC1, ESYT1, EVI5, EXTL3, EYA3, FAF1, FANCI, FBH1, FBN3, FBRSL1, FCER1G, FDPS, FERMT3, FGD4, FHAD1, FKBP2, FKBP6, FLNB, FLNC, FLT1, FMNL2, FNDC3B, FOXP1, FRAS1, FTSJ1, FUBP1, FUCA1, FXYD3, GAA, GAD1, GARS1, GATA6, GCDH, GDI1, GLG1, GLMN, GMPR2, GNAS, GNL3, GNPAT, GNPTG, GOLGA6D, GOLGA8N, GOLGA8Q, GON4L, GPHN, GPR155, GRIA4, GRIK3, GRK2, GRM7, GSTM4, HACD2, HADHB, HDAC6, HECTD3, HIP1R, HIPK1, HK2, HLA-DPB1, HMBS, HMCN1, HMGCL, HSD17B4, HSP90B1, HSPG2, HTR3B, IDH3A, IDUA, IFI35, IFI6, IFRD1, IFT25, IFT54, IGHMBP2, IK, IL11RA, IL12RB2, IL17RA, IL17RC, INF2, ING5, INPP5B, INTS3, IPO13, IQGAP1, IQGAP3, IRAK3, IRAK4, ITGA2, ITGA9, ITGAE, ITGAL, ITGB4, ITM2B, ITPR3, ITSN1, KAT8, KCNAB2, KCNMA1, KCTD18, KHDC4, KHNYN, KIAA0319L, KIF16B, KIF1B, KIF2C, KIT, KLHDC3, KLHDC4, KNTC1, KTN1, LAMA1, LAMC3, LAMP1, LAMTOR2, LARP4B, LILRB4, LMNA, LNP1, LRIG2, LRP1, LRP8, LRRC37A3, LRRFIP2, LSR, LYPLA2, LZIC, LZTR1, MACF1, MAGED2, MAGOH, MAMDC4, MAN1A2, MAN1C1, MAP4, MAP4K4, MAP7D1, MAPK8IP1, MAPKAP1, MARK2, MAST2, MBP, MCAM, MCCC2, MCF2L, MEAF6, MED12, MED15, MED25, MEF2A, MEF2D, MEGF6, MEIS1, MEPCE, MFN2, MFSD12, MIDN, MIGA1, MINDY1, MIPOL1, MLLT3, MME, MNMIP1, MON2, MORC2, MORC3, MOV10, MPND, MROH1, MRPL37, MRTFB, MS4A8, MSH4, MTF2, MTMR14, MTOR, MUC16, MVP, MYH7B, MYO16, NAA35, NACA, NADK, NANS, NARF, NASP, NAXE, NBEAL2, NBPF1, NBPF3, NCF1, NCKAP5, NCOA1, NDUFS2, NDUFS8, NECAP2, NECTIN3, NELL1, NES, NFASC, NFIA, NFYC, NIPAL3, NIPBL, NKTR, NOC2L, NOS3, NOTCH2, NOX4, NPAT, NPR1, NRDC, NSD1, NTRK1, NUDT4, NUP188, NXF1, OFD1, OSBPL9, OTUD3, P2RX6, PABPC4, PAPSS2, PARVA, PARVG, PATJ, PAX3, PCGF5, PCIF1, PCNT, PCNX3, PDE4DIP, PDE6B, PDPN, PDSS1, PECR, PELP1, PER3, PEX10, PEX14, PFKFB1, PFKFB2, PFKFB3, PFKL, PFKM, PGGHG, PHACTR4, PHC2, PHF1, PHGDH, PHLDB1, PI4KB, PIAS4, PIGT, PIK3CD, PIM3, PINK1, PIR, PKN2, PKN3, PLA2G2D, PLCB3, PLEKHA5, PLEKHG2, PLEKHG4, PLEKHG5, PLEKHH1, PLEKHM2, PLK3, PLP2, PLPP3, PLPPR4, PLXNA3, PLXNC1, POGZ, POLB, POMGNT1, POTEC, PPFIA1, PPFIBP1, PPIA, PPIH, PPM1K, PPP2R3C, PPP2R5C, PPP2R5D, PPP6R3, PRDM5, PRDM7, PRKACB, PRKCD, PRMT1, PRPF3, PRPF40B, PRUNE2, PSMB2, PSMC6, PSMD3, PSMD4, PTK2B, PTPN23, PTPN6, PTPRC, PTPRF, PTPRM, PTPRU, PUM1, PYROXD2, QTMAN, RAB18, RABGGTB, RAD23A, RAD51, RAD51B, RALY, RANBP2, RAP1A, RARS2, RASGRP3, RB1, RBM10, RBM23, RBMS3, RBP7, RCBTB2, RCOR1, RECK, RELL1, RERE, RHCE, RIF1, RIPOR1, RNF123, RNF17, RNF19B, RNF5, RNPC3, RPF1, RPL22, RPLP2, RPS15, RPS24, RPS6KA4, RYR1, S100A6, SAFB, SAMD4A, SANBR, SCFD1, SCMH1, SCN1A, SCUBE3, SEC61A1, SELENON, SF3A3, SFI1, SFMBT2, SFTPA2, SGK3, SHANK3, SHC1, SHLD1, SIDT2, SIL1, SKI, SKIC3, SLC12A9, SLC17A9, SLC24A4, SLC25A33, SLC26A4, SLC27A1, SLC2A1, SLC2A13, SLC34A3, SLC35D1, SLC35E2B, SLC38A11, SLC44A2, SLC44A5, SLC50A1, SLC6A6, SLC6A9, SLC9C2, SLFN12L, SMAP2, SMARCA4, SMTN, SNX17, SNX27, SNX7, SORT1, SOS2, SOX5, SOX6, SP140L, SPCS1, SPEN, SPIDR, SPTAN1, SRP54, SRRM1, SRRT, SRSF11, SSBP3, SSU72, ST7L, ST8SIA5, STAB1, STKLD1, STRIP1, STS, STX16, STXBP3, SUGT1, SUZ12, SYNE2, SYTL3, SZT2, TANK, TARS2, TBC1D15, TBC1D17, TBC1D32, TBCD, TBX20, TCF12, TECR, TEX11, TFEC, TGFBR3, THBS1, THBS3, TIMM21, TINF2, TMEM184B, TMEM39B, TNNT3, TPCN2, TRAF7, TRAPPC11, TRAPPC12, TRIM28, TRIO, TRPM1, TRPM4, TRPV2, TSC2, TSLIG1, TSPAN14, TSPAN7, TTBK2, TTC8, TTYH1, TUBB1, TUT4, TXLNA, UBA1, UBA52, UBE2D1, UBE2Q1, UBE2Q2, UBR4, UBXN11, ULK1, UNC13B, UPRT, USF1, USP33, USP48, UXS1, VAV1, VAV3, VCAM1, VLDLR, VPS13A, VPS13D, VPS16, VPS50, VPS8, WDPCP, WDR54, WDR62, WDR77, WDTC1, WRN, XRN2, YARS1, YBX1, ZBTB17, ZBTB40, ZBTB49, ZCCHC17, ZDHHC18, ZEB2, ZFPM1, ZKSCAN3, ZMYM4, ZMYM6, ZNF254, ZNF362, ZNF561, ZNF573, ZNF618, ZNF652, ZNF783, ZP2, ZYG11B

Column: pcbi.1009411.s019.xlsx-S7_Table-Unnamed_8
Genes (709): ABAT, ABCB1, ABCC3, ABCD3, ABCF1, ABHD18, ACAD8, ACADS, ACAP1, ACAP3, ACP4, ACSL5, ADAM15, ADAMTSL2, ADAMTSL4, AGK, AGL, AGO1, AGRN, AK2, ALDH4A1, ALDH7A1, ALDOA, ALG6, AMPD2, AMY2B, ANKRD13C, ANKRD30B, ANKRD36C, ANKS1B, AP2A2, AP4E1, ARHGAP25, ARHGAP29, ARHGAP45, ARHGEF11, ARHGEF2, ARHGEF40, ARHGEF7, ARID1A, ARMC9, ARNT, ATAD3B, ATP13A2, ATP1A1, ATP2A2, ATP2C1, ATP5F1C, ATP6AP2, ATP7B, ATP8B2, ATP9B, ATXN7, B3GLCT, BAIAP3, BBS9, BCAN, BCAP29, BCKDK, BCLAF3, BLM, BLTP3A, BNIP2, BSDC1, BTBD19, BTN2A2, BUD23, C1QC, C1orf54, CACNA1D, CALM3, CAMKMT, CANX, CAPN1, CAPN3, CAPZB, CASP2, CAST, CATSPERT, CC2D1A, CCDC144A, CCDC33, CCDC88B, CCDC9, CCN1, CCN3, CCNF, CCT5, CD33, CD58, CD83, CD84, CDC25B, CDC45, CDC73, CDH23, CDK10, CDK11A, CEP192, CERS2, CETP, CFAP20DC, CFAP61, CHFR, CHTOP, CIC, CLASRP, CLCC1, CLCN6, CLCNKB, CLEC12A, CLSTN1, CNTNAP5, COBLL1, COL11A1, COL15A1, COL16A1, COL18A1, COL19A1, COL1A2, COL20A1, COL22A1, COL24A1, COL3A1, COL4A2, COL6A1, COL9A1, COL9A3, COLEC11, COP1, COPA, CPEB3, CPLANE1, CRACR2A, CREB3, CREB3L4, CRELD1, CRELD2, CRIP2, CROCC, CRTC2, CRYBG1, CRYZ, CSDE1, CSF2RA, CSGALNACT1, CTNS, CTSW, CYB5A, CYP27A1, CYP4B1, DAP3, DBT, DDI2, DDOST, DDX19A, DDX3Y, DENND4B, DGCR6, DGKZ, DHDDS, DIAPH1, DIP2A, DIS3L2, DLG1, DLST, DNAH14, DNAI3, DNAI4, DNAJC3, DNAJC5, DNAJC8, DNMT3B, DOK7, DPP10, DPYD, DPYSL4, DRD4, DRG2, DUOX1, DVL1, DYNC1H1, DYNC2H1, DYRK4, ECD, ECE1, EEIG2, EFCAB14, EHMT1, EIF2AK4, ELN, ENO1, ENPP2, EP300, EPAS1, EPB41, EPS15, EPS8L1, ERAP1, ERBIN, ERGIC1, ESYT1, EVI5, EXTL3, EYA3, FAF1, FANCI, FBH1, FBN3, FBRSL1, FCER1G, FDPS, FERMT3, FGD4, FHAD1, FKBP2, FKBP6, FLNB, FLNC, FLT1, FMNL2, FNDC3B, FOXP1, FRAS1, FTSJ1, FUBP1, FUCA1, FXYD3, GAA, GAD1, GARS1, GATA6, GCDH, GDI1, GLG1, GLMN, GMPR2, GNAS, GNL3, GNPAT, GNPTG, GOLGA6D, GOLGA8N, GOLGA8Q, GON4L, GPHN, GPR155, GRIA4, GRIK3, GRK2, GRM7, GSTM4, HACD2, HADHB, HDAC6, HECTD3, HIP1R, HIPK1, HK2, HLA-DPB1, HMBS, HMCN1, HMGCL, HSD17B4, HSP90B1, HSPG2, HTR3B, IDH3A, IDUA, IFI35, IFI6, IFRD1, IFT25, IFT54, IGHMBP2, IK, IL11RA, IL12RB2, IL17RA, IL17RC, INF2, ING5, INPP5B, INTS3, IPO13, IQGAP1, IQGAP3, IRAK3, IRAK4, ITGA2, ITGA9, ITGAE, ITGAL, ITGB4, ITM2B, ITPR3, ITSN1, KAT8, KCNAB2, KCNMA1, KCTD18, KHDC4, KHNYN, KIAA0319L, KIF16B, KIF1B, KIF2C, KIT, KLHDC3, KLHDC4, KNTC1, KTN1, LAMA1, LAMC3, LAMP1, LAMTOR2, LARP4B, LILRB4, LMNA, LNP1, LRIG2, LRP1, LRP8, LRRC37A3, LRRFIP2, LSR, LYPLA2, LZIC, LZTR1, MACF1, MAGED2, MAGOH, MAMDC4, MAN1A2, MAN1C1, MAP4, MAP4K4, MAP7D1, MAPK8IP1, MAPKAP1, MARK2, MAST2, MBP, MCAM, MCCC2, MCF2L, MEAF6, MED12, MED15, MED25, MEF2A, MEF2D, MEGF6, MEIS1, MEPCE, MFN2, MFSD12, MIDN, MIGA1, MINDY1, MIPOL1, MLLT3, MME, MNMIP1, MON2, MORC2, MORC3, MOV10, MPND, MROH1, MRPL37, MRTFB, MS4A8, MSH4, MTF2, MTMR14, MTOR, MUC16, MVP, MYH7B, MYO16, NAA35, NACA, NADK, NANS, NARF, NASP, NAXE, NBEAL2, NBPF1, NBPF3, NCF1, NCKAP5, NCOA1, NDUFS2, NDUFS8, NECAP2, NECTIN3, NELL1, NES, NFASC, NFIA, NFYC, NIPAL3, NIPBL, NKTR, NOC2L, NOS3, NOTCH2, NOX4, NOX5, NPAT, NPR1, NRDC, NSD1, NTRK1, NUDT4, NUP188, NXF1, OFD1, OSBPL9, OTUD3, P2RX6, PABPC4, PAPSS2, PARVA, PARVG, PATJ, PAX3, PCGF5, PCIF1, PCNT, PCNX3, PDE4DIP, PDE6B, PDPN, PDSS1, PECR, PELP1, PER3, PEX10, PEX14, PFKFB1, PFKFB2, PFKFB3, PFKL, PFKM, PGGHG, PHACTR4, PHC2, PHF1, PHGDH, PHLDB1, PI4KB, PIAS4, PIGT, PIK3CD, PIM3, PINK1, PIR, PKN2, PKN3, PLA2G2D, PLCB3, PLEKHA5, PLEKHG2, PLEKHG4, PLEKHG5, PLEKHH1, PLEKHM2, PLK3, PLP2, PLPP3, PLPPR4, PLXNA3, PLXNC1, POGZ, POLB, POMGNT1, POTEC, PPFIA1, PPFIBP1, PPIA, PPIH, PPM1K, PPP2R3C, PPP2R5C, PPP2R5D, PPP6R3, PRDM5, PRDM7, PRKACB, PRKCD, PRMT1, PRPF3, PRPF40B, PRUNE2, PSMB2, PSMC6, PSMD3, PSMD4, PTK2B, PTPN23, PTPN6, PTPRC, PTPRF, PTPRM, PTPRU, PUM1, PYROXD2, QTMAN, RAB18, RABGGTB, RAD23A, RAD51, RAD51B, RALY, RANBP2, RAP1A, RARS2, RASGRP3, RB1, RBM10, RBM23, RBMS3, RBP7, RCBTB2, RCOR1, RECK, RELL1, RERE, RHCE, RIF1, RIPOR1, RNF123, RNF17, RNF19B, RNF5, RNPC3, RPF1, RPL22, RPLP2, RPS15, RPS24, RPS6KA4, RYR1, S100A6, SAFB, SAMD4A, SANBR, SCFD1, SCMH1, SCN1A, SCUBE3, SEC61A1, SELENON, SF3A3, SFI1, SFMBT2, SFTPA2, SGK3, SHANK3, SHC1, SHLD1, SIDT2, SIL1, SKI, SKIC3, SLC12A9, SLC17A9, SLC24A4, SLC25A33, SLC26A4, SLC27A1, SLC2A1, SLC2A13, SLC34A3, SLC35D1, SLC35E2B, SLC38A11, SLC44A2, SLC44A5, SLC50A1, SLC6A6, SLC6A9, SLC9C2, SMAP2, SMARCA4, SMTN, SNX17, SNX27, SNX7, SORT1, SOS2, SOX5, SOX6, SP140L, SPCS1, SPEN, SPIDR, SPTAN1, SRP54, SRRM1, SRRT, SRSF11, SSBP3, SSU72, ST7L, ST8SIA5, STAB1, STKLD1, STRIP1, STS, STX16, STXBP3, SUGT1, SUZ12, SYNE2, SYTL3, SZT2, TANK, TARS2, TBC1D15, TBC1D17, TBC1D32, TBCD, TBX20, TCF12, TECR, TEX11, TFEC, TGFBR3, THBS1, THBS3, TIMM21, TINF2, TMEM184B, TMEM39B, TNNT3, TPCN2, TRAF7, TRAPPC11, TRAPPC12, TRIM28, TRIO, TRPM1, TRPM4, TRPV2, TSC2, TSLIG1, TSPAN14, TSPAN7, TTBK2, TTC8, TTYH1, TUBB1, TUT4, TXLNA, UBA1, UBA52, UBE2D1, UBE2Q1, UBE2Q2, UBR4, UBXN11, ULK1, UNC13B, UPRT, USF1, USP33, USP48, UXS1, VAV1, VAV3, VCAM1, VLDLR, VPS13A, VPS13D, VPS16, VPS50, VPS8, WDPCP, WDR54, WDR62, WDR77, WDTC1, WRN, XRN2, YARS1, YBX1, ZBTB17, ZBTB40, ZBTB49, ZCCHC17, ZDHHC18, ZEB2, ZFPM1, ZKSCAN3, ZMYM4, ZMYM6, ZNF254, ZNF362, ZNF561, ZNF573, ZNF618, ZNF652, ZNF783, ZP2, ZYG11B
